Source: Rummagene, which extracts columns of genes from supplementary tables. Genes are given as human symbols even where the study used another organism, and not in the table's order.

Genes (7): ZEB2, KMT2D, ALDH7A1, COL4A2, FLT4, NOTCH1, TSC1
Column: v1.xml-Table_3-Locus

Genes (5): FGFR3, KCNQ2, ABCC8, RET, BCKDHB
Column: v1.xml-Table_4-Locus

Paper: PMC9886440
